Source: Rummagene, which extracts columns of genes from supplementary tables. Genes are given as human symbols even where the study used another organism, and not in the table's order.

Genes (7): CRY2 BMAL2 PER2 CRY1 PER1 PER3 BMAL1
Column: pone.0112871.pdf-2-Unnamed_0

Paper: PMC4232591
